Paper: PMC8909695
Source: Rummagene, which extracts columns of genes from supplementary tables. Genes are given as human symbols even where the study used another organism, and not in the table's order.

Column: animals-12-00594.nxml--Gene
Caption: designed using the Primer-BLAST tool (https://www.ncbi.nlm.nih.gov/tools/primer-blast/) according to the Chelonia mydas gene specific sequences (**Table 1**)  Details of primers used in this studyIL-6IL-12RAC1AKT3TNF-αPI3KTLR1TLR2NF-kBIkBα18s rRNA
Genes (6): IL6, RAC1, TLR2, TLR1, NFKB1, AKT3
